Paper: PMC13588291
Source: Rummagene, which extracts columns of genes from supplementary tables. Genes are given as human symbols even where the study used another organism, and not in the table's order.

Column: EC-26-0395_supplementary_table_1.xlsx-Sheet1-id
Genes (467): ABCC3 ABCC8 ABHD4 ABHD5 ABO ACACB ACADL ACADM ACAT1 ACER2 ACOT6 ACP6 ACSF2 ACSL1 ACSM5 ACTN1 ADAMTS2 ADCY7 ADH1C ADIPOQ ADORA1 ADSS1 AGRN AGTR1 AHDC1 AHNAK AKAP1 AKAP6 AKAP7 ALDH3B1 ALDH6A1 ALOX5 ALPK3 ALPL AMPD2 AMPH AOX1 APBB1IP APOB APOE AR ARHGAP9 ASAH1 ASAH2 ATG9B ATP1A2 ATP1B1 ATP5F1B AZGP1 BCAT1 BCCIP BCKDHA BCKDHB BDH1 BLM BLNK BTD BTF3 BTK CACNA1C CACNA2D1 CADM1 CAMK1 CASQ2 CBS CCL5 CCR5 CD14 CD151 CD1C CD34 CD37 CD3E CD4 CD48 CD52 CD53 CD84 CDCP1 CDH11 CELSR2 CEPT1 CES1 CETP CHCHD10 CHKA CHN2 CHP1 CHPT1 CIDEC CIITA CKB CKMT2 CLDN2 CLEC12A CLN8 CLU COL12A1 COL4A4 COL5A1 COL5A2 COL6A1 COL6A2 COQ2 COQ8A CORO1A COX5A CPB1 CPT2 CRTAP CS CSN1S1 CSNK2A2 CTF1 CTH CTSA CTSD CXADR CXCL10 CXCL16 CYB561A3 CYB5A CYB5R3 CYBA CYBB CYP11A1 CYP27A1 CYP3A5 CYP7B1 DAG1 DAGLA DBT DDB2 DDO DECR1 DHDDS DIO2 DLD DLG2 DLG4 DNAJB1 DNAJC19 ECHS1 ECI2 EPB41L1 ERBB2 ETFA ETFDH EYS F2R FABP4 FADS3 FAM161A FANCE FBN1 FCER1G FCGR2A FGR FH FKBP4 FLNA FLNC FMO3 FN1 FOXP2 FSCN1 FTL GAA GAPDH GATA6 GBA1 GCDH GGCT GLB1 GLUL GM2A GMIP GNA15 GNAI1 GNB4 GNG2 GNS GOLGA7B GPAT3 GPD1L GPHN GPLD1 GPR137B GPRASP1 GRK2 GRN GSDMB GYG2 GYPC HACD1 HADH HADHB HAX1 HBA1 HBB HCK HLA-C HLA-DQA1 HLA-DRB1 HPD HPS1 HSD17B12 HSD3B7 HSP90AB1 HSPA12A HSPA1B HSPB8 HSPD1 HSPE1 HSPG2 HYLS1 IFI30 IL15 IL2RB IL2RG IL7R INPP5D INSR IRAK1 ITGA3 ITGAM ITGB3 ITGB4 JPH2 KCND2 KCNE5 KCNIP2 KCNJ5 KCNQ1 KRT8 LAIR1 LAMA3 LAMB3 LAMC2 LASP1 LBP LIME1 LIMK1 LIPA LOX LPAR2 LPAR5 LPCAT2 LPIN1 LRP1 MAK MAN2B1 MAP1B MCCC1 MCCC2 MCEE MCOLN3 MCTP1 MEIS1 MET MFAP5 MICB MID1 MMP27 MMUT MOCS1 MSTN MSTO1 MTHFD1 MYBPC3 MYCL MYD88 MYH9 MYLK MYO7A MYO9B NAGA NCAM1 NCEH1 NCF2 NCF4 NCKAP5 NDUFAF2 NDUFS4 NIPSNAP3B NLRC5 NMNAT2 NMNAT3 NMT2 NOS2 NOS3 NOTCH1 NOTCH2 NOX4 NPC2 NPFF NQO1 NR2F2 NRP2 ORMDL3 OSGIN1 P2RX7 PC PCBD1 PCCA PCCB PDE4DIP PDGFB PDGFRB PDHA1 PGM1 PHGDH PHYH PI4K2A PIGP PIK3CD PIK3CG PKM PKP2 PLA2G15 PLA2G7 PLAAT3 PLB1 PLBD2 PLCB2 PLCD1 PLCD3 PLCXD1 PLD1 PLD2 PLD3 PLD6 PLEC PLEK PLEKHG5 PLPP1 PLPP2 PLPPR4 PLXNC1 POMC PPARG PPARGC1A PRDX6 PREX1 PRKAA2 PRKCB PRR12 PRR22 PSAP PTAFR PTEN PTK2B PTPA PTPN3 PTPN6 PTPRC PYGM RARB RASGRP4 RASSF5 RBP1 REEP1 RGS1 RPL36AL RPL7 RPLP2 RPS20 RRM2B S100A11 S100B SC5D SCIMP SCIN SCN3B SCN4A SCN4B SCO2 SCUBE2 SETBP1 SGCG SGSH SLAMF6 SLC19A3 SLC1A3 SLC24A3 SLC2A1 SLC2A4 SLC40A1 SLC52A3 SLC6A8 SLC7A7 SLX9 SMPD1 SOS1 SPI1 SPTAN1 ST13 STAC3 STAT1 STAT2 STK39 STOM STXBP2 SULT1A3 SVIP SYK TACR1 TAX1BP3 TBC1D16 TBC1D3B TBC1D3F TBC1D3G TBC1D3L TBX5 TBXA2R TCF19 TCIRG1 TEAD4 TENM4 TF TFAM TGM1 THSD7A TIAM1 TLR1 TLR5 TLR6 TLR7 TLR8 TMC4 TMEM229B TMEM38B TMLHE TNFRSF21 TNNC2 TPGS2 TRDN TRPM4 TRPV2 TRPV4 TSPAN32 TSPAN8 TTC7A TTLL7 TUBA1A TUBA1B TUBB2A TXNRD1 TYMP UCP2 UGGT1 UNC13C VAMP8 VAV1 VDAC2 VEGFA VLDLR WAS WNT2B WNT3 ZAP70 ZDHHC11 ZDHHC11B ZDHHC4 ZDHHC9 ZNF469 ZZEF1

Column: EC-26-0395_supplementary_table_2.xlsx-Sheet1-id
Genes (473): ABCB11 ABCC3 ABCG1 ABHD5 ACACB ACADL ACER2 ACOT11 ACSL6 ACSM5 ADAMTS2 ADCY7 ADH1C ADIPOQ ADORA3 ADRA2A ADSS1 ADTRP AGRN AGTR1 AGXT AKAP6 ALDH1A2 ALDH3B1 ALDH6A1 ALOX5 ALPK3 ALPL AMPH ANK2 ANTXR2 ANXA1 ANXA5 APBB1IP APLN APLNR APOB APOC1 APOE AQP9 ARHGAP45 ARHGAP9 ASAH1 ASPG ATF3 ATP1B1 ATP8B3 AVPR1A AZGP1 B4GALT6 BAG3 BCAT1 BCHE BCKDHA BCKDHB BDH1 BDKRB2 BEST1 BGN BLNK BTK C4A CACNA1C CACNA2D1 CACNG8 CADM1 CASQ2 CBS CCL2 CCL4 CCL5 CCR5 CD14 CD1C CD1D CD247 CD37 CD3D CD3E CD3G CD4 CD44 CD48 CD52 CD53 CD84 CD8A CDCP1 CDH11 CDKN3 CERKL CERS6 CES1 CHKA CHRM3 CIITA CIT CKB CLEC12A CLIP3 CLN8 CLU COL12A1 COL3A1 COL4A4 COL4A5 COL5A2 COL6A1 COL6A2 COQ8A CORO1A CP CRB1 CRYAB CRYBG3 CSF1 CSN1S1 CTH CTHRC1 CTSD CXCL10 CXCL16 CXCR4 CYB561A3 CYB5A CYBA CYBB CYP11A1 CYP1B1 CYP2C19 CYP3A4 CYP3A5 DDR1 DGAT2 DIO2 DLG4 DLGAP1 DMD DMTN DRD1 DSG2 EBI3 EFS ELN ESR1 ESR2 ETFA EXPH5 EYA4 EYS F2R FADS1 FADS3 FAM161A FANCE FASN FCER1G FCER2 FCGR2A FGR FLNC FLVCR2 FMO3 FN1 FOXP2 FREM2 FSCN1 FTH1 FTL FUCA1 FXYD1 GAA GABRB2 GDPD1 GGCT GLB1 GLUL GM2A GMIP GNA14 GNA15 GNAI1 GNG2 GNS GOLGA7B GPAT3 GPBAR1 GPD1L GPHN GPLD1 GPR132 GPR137B GPRASP1 GPX3 GRIA1 GRIN2B GRIP1 GRN GSDMB HACD1 HADH HAPLN3 HCK HELLS HLA-A HLA-B HLA-DQA1 HLA-DQB1 HLA-DRB1 HLA-DRB5 HMBS HMOX1 HPD HRH2 HSPA12A HSPB8 HTR2B HTR7 ICAM1 IER3 IFI30 IFITM1 IL15 IL1B IL2RA IL2RB IL2RG IL4R IL7R INPP5D IRAK1 ITGA3 ITGAM ITK JAK3 JPH2 KCND2 KCNE3 KCNIP3 KCNJ2 KCNJ5 KCNMA1 KCNQ1 KLF5 KLRB1 L1CAM LAIR1 LAMB3 LAT2 LAX1 LBP LCK LCP2 LHCGR LILRB5 LIMK1 LIPA LOX LPAR2 LPAR5 LPIN1 LST1 LTB LVRN LY96 LYN MAN2B1 MARCKS MBP MCOLN3 MECR MET MFAP5 MFSD2A MGAT1 MICB MID1 MLIP MMP27 MOCS1 MPP1 MPP7 MSN MSTN MSTO1 MYBPC3 MYCL MYD88 MYH11 MYH2 MYO7A MYO9B MYOC NCAM1 NCEH1 NCF2 NCF4 NCKAP5 NIPSNAP3B NLRC5 NLRP3 NMNAT2 NMT2 NOD2 NOS2 NOX4 NPC2 NQO1 NRP2 ORMDL3 OSGIN1 P2RX7 PAFAH1B3 PAG1 PANX2 PC PCBD1 PDK4 PEMT PHGDH PIK3CD PIK3CG PITPNM1 PITX2 PKM PKMYT1 PKP2 PLA1A PLA2G15 PLA2G4A PLA2G4C PLA2G5 PLA2G7 PLB1 PLBD2 PLCB2 PLCXD1 PLD3 PLEK PLEKHG5 PLPP1 PLPP3 PLSCR4 PLTP PNPLA3 POPDC3 PPARGC1A PRDX6 PREX1 PRF1 PRG2 PRKCB PRKCQ PSAP PSRC1 PTAFR PTEN PTGFRN PTGS1 PTH2R PTK2B PTPN3 PTPN6 PTPRC PYGM RAP2B RAPSN RASGRP4 RASSF5 RBP1 REEP1 RELB RGS1 RGS10 RGS16 RGS19 RGS3 RGS4 RGS7BP RHBDF2 RHOB RNASE1 RPGRIP1 RUBCNL RYR1 RYR3 S100A11 S100B SAA1 SAMHD1 SAMSN1 SC5D SCIMP SCIN SCN1B SCN8A SCO2 SELP SERPINE1 SFTPD SHROOM3 SIGLEC11 SIRT1 SLAMF6 SLC19A3 SLC22A5 SLC24A3 SLC26A4 SLC27A2 SLC2A4 SLC40A1 SLC4A11 SLC7A11 SLC7A7 SLC8A1 SPHK1 SPI1 SPINK5 ST6GALNAC1 STAC3 STING1 STXBP2 SVIL SYBU SYCP2L SYK TAGLN2 TEAD1 TENM4 TF TFRC TGFA TGM1 TIAM1 TLR1 TLR2 TLR6 TLR7 TLR8 TMLHE TNFRSF10A TNNT3 TPM3 TPM4 TPP1 TRDN TREML1 TRPV2 TRPV4 TSHR TSPAN32 TTC7A TTLL7 TTPA TUBB2A TUBB3 TXK TXNIP TXNRD1 TYMP UCP2 UNC13C UNC5C VAMP8 VAV1 VAV3 VCAM1 VEGFA VLDLR WAS WNT2B ZAP70 ZNF469

Column: EC-26-0395_supplementary_table_3.xlsx-EVenn_小儿vs成人肥胖-Children_DEG
Genes (153): ABO ACOT6 ACP6 ACSF2 ACSL1 ADORA1 AHDC1 AKAP7 AMPD2 AOX1 AR ASAH2 ATP1A2 ATP5F1B BCCIP BLM BTD BTF3 CAMK1 CD151 CD34 CELSR2 CHCHD10 CHN2 CHP1 CHPT1 CIDEC CKMT2 COL5A1 COQ2 COX5A CPT2 CS CTSA CXADR CYB5R3 CYP27A1 DAG1 DAGLA DDB2 DDO DLG2 DNAJB1 DNAJC19 ECHS1 ECI2 ERBB2 FH FKBP4 FLNA GAPDH GATA6 GBA1 GCDH GNB4 GRK2 GYG2 HAX1 HBA1 HBB HLA-C HPS1 HSD17B12 HSD3B7 HSP90AB1 HSPA1B HSPD1 HSPE1 HSPG2 HYLS1 ITGB3 ITGB4 KCNE5 KRT8 LAMC2 LASP1 LIME1 LPCAT2 LRP1 MAK MAP1B MCTP1 MEIS1 MTHFD1 NAGA NDUFAF2 NDUFS4 NOS3 NOTCH1 NR2F2 PCCB PDGFB PDGFRB PDHA1 PGM1 PI4K2A PIGP PLAAT3 PLCD1 PLD2 PLEC PLPP2 PLPPR4 POMC PRKAA2 PRR12 PRR22 PTPA RARB RPL7 RRM2B SCN3B SCN4A SCN4B SCUBE2 SETBP1 SGSH SLC2A1 SLC52A3 SLC6A8 SLX9 SMPD1 SOS1 ST13 STAT1 STAT2 STOM SULT1A3 SVIP TBC1D3B TBC1D3F TBC1D3G TBC1D3L TBX5 TBXA2R TCF19 TCIRG1 TEAD4 TFAM THSD7A TMC4 TMEM229B TMEM38B TNNC2 TPGS2 TRPM4 TSPAN8 WNT3 ZDHHC11 ZDHHC11B ZDHHC4 ZDHHC9 ZZEF1

Column: EC-26-0395_supplementary_table_3.xlsx-EVenn_小儿vs成人肥胖-Adult_DEG
Genes (164): ABCG1 ACOT11 ACSL6 ADORA3 ADTRP AGXT ALDH1A2 ANTXR2 APLN APLNR APOC1 AQP9 ARHGAP45 ASPG ATF3 ATP8B3 AVPR1A BCHE BDKRB2 BEST1 BGN C4A CACNG8 CCL2 CCL4 CD1D CD247 CD3D CD3G CD44 CD8A CDKN3 CERKL CERS6 CHRM3 CIT COL3A1 COL4A5 CP CRB1 CRYBG3 CXCR4 CYP1B1 CYP3A4 DDR1 DLGAP1 DMD DSG2 EBI3 EFS ELN ESR2 EXPH5 EYA4 FADS1 FASN FCER2 FLVCR2 FREM2 GABRB2 GDPD1 GNA14 GPR132 GRIA1 HAPLN3 HELLS HLA-A HLA-B HLA-DQB1 HLA-DRB5 HMOX1 HRH2 HTR2B HTR7 ICAM1 IER3 IFITM1 IL1B IL2RA ITK KCNJ2 KCNMA1 KLF5 KLRB1 L1CAM LAX1 LCK LILRB5 LST1 LTB LVRN LY96 MARCKS MBP MFSD2A MGAT1 MLIP MPP7 MYH11 MYOC NLRP3 NOD2 PAFAH1B3 PAG1 PANX2 PITPNM1 PITX2 PKMYT1 PLA1A PLA2G4C PLPP3 PNPLA3 POPDC3 PRF1 PRG2 PSRC1 PTGFRN PTGS1 PTH2R RAPSN RELB RGS16 RGS19 RGS3 RGS4 RGS7BP RHBDF2 RHOB RPGRIP1 RUBCNL RYR1 RYR3 SAMHD1 SAMSN1 SCN1B SELP SERPINE1 SFTPD SHROOM3 SIGLEC11 SLC26A4 SLC4A11 SLC7A11 SLC8A1 SPHK1 ST6GALNAC1 SVIL SYBU SYCP2L TEAD1 TFRC TGFA TLR2 TNNT3 TPM3 TPM4 TREML1 TSHR TTPA TUBB3 TXK UNC5C VAV3 VCAM1

Column: EC-26-0395_supplementary_table_3.xlsx-EVenn_小儿vs成人肥胖-Children_WGCNA
Genes (54): ABHD2 ACADSB ACSBG1 ACTB ADRB1 AGPAT4 ANK3 ARG2 ASPA ATP11A CASP8 CAT CBL CLCN5 CPT1A CYTH1 ERCC8 EXO5 GBE1 GLA GNPTAB HPS3 IGF2R IKBKB LMNA LPCAT1 LPCAT4 LPL LRPPRC MFGE8 NEU3 NUDT7 OSBPL1A PDHX PLA2G12A PLCG2 PPARA PRDX3 PRKAG2 RRAGC SCNN1A SCP2 SEPTIN8 SLC25A4 SQSTM1 SRC STK4 STX8 STXBP1 SUCLA2 TNFRSF1A VAMP2 XPA ZNF516

Column: EC-26-0395_supplementary_table_3.xlsx-EVenn_小儿vs成人肥胖-Adult_WGCNA
Genes (62): ACOX1 ADCY3 AGA ATP8B4 ATR BMP2 BMP8B BRIP1 CASQ1 CCNE2 CDCA7L CHAC1 CPT1B CYCS DCUN1D3 DGKI DNAH11 DTNA DYNC1I1 ECE1 EEF1A1 EHHADH ENPP2 EPB42 FKBP14 FZD5 FZD7 GCLM GPAM HSD17B7 LIMCH1 LPGAT1 MAP2K1 MAP6 MYH1 NGF NME1 NTRK2 OPRD1 PCDH7 PCOLCE2 PISD PLIN4 PRCD PYGL RGS20 RGS5 RPL9 SCD SERINC5 SGCD SLC1A2 SPRY4 SPTBN1 ST8SIA1 SYNE2 TAMM41 THEM5 TLR3 TNS2 TYMS UNC119

Column: EC-26-0395_supplementary_table_3.xlsx-EVenn_小儿vs成人肥胖-Children_DEG_Adult_DEG
Genes (64): ADAMTS2 ADCY7 AGRN AGTR1 ALDH3B1 AMPH BCAT1 BCKDHA CACNA1C CADM1 CD3E CIITA CKB CLN8 COL6A1 COL6A2 COQ8A CTSD CXCL10 CYBA CYP11A1 CYP3A5 DLG4 FANCE FSCN1 GAA GM2A GRN HACD1 IL15 IL2RB ITGA3 LIMK1 MAN2B1 MMP27 MSTN MYO9B NCKAP5 NLRC5 NOS2 NOX4 NPC2 PC PCBD1 PKM PLA2G15 PLD3 PPARGC1A PSAP PTK2B PYGM RASSF5 RBP1 SCO2 SLC2A4 SLC40A1 TF TRPV2 TSPAN32 TTC7A TYMP UCP2 ZAP70 ZNF469

Column: EC-26-0395_supplementary_table_3.xlsx-EVenn_小儿vs成人肥胖-Children_DEG_Children_WGCNA
Genes (45): ABCC8 ACADM ACAT1 AHNAK AKAP1 ATG9B CEPT1 CETP CLDN2 CPB1 CSNK2A2 CTF1 DBT DECR1 DLD ETFDH FBN1 GYPC HADHB INSR KCNIP2 LAMA3 MCCC1 MCCC2 MCEE MMUT MYH9 NMNAT3 NOTCH2 NPFF PCCA PHYH PLD6 PLXNC1 PPARG SGCG SLC1A3 STK39 TACR1 TLR5 TNFRSF21 TUBA1A TUBA1B UGGT1 VDAC2

Column: EC-26-0395_supplementary_table_3.xlsx-EVenn_小儿vs成人肥胖-Children_DEG_Adult_WGCNA
Genes (16): ABHD4 ACTN1 CRTAP CYP7B1 DHDDS EPB41L1 MYLK PDE4DIP PLCD3 PLD1 RPL36AL RPLP2 RPS20 SPTAN1 TAX1BP3 TBC1D16

Column: EC-26-0395_supplementary_table_3.xlsx-EVenn_小儿vs成人肥胖-Adult_DEG_Children_WGCNA
Genes (19): CSF1 CTHRC1 ESR1 FTH1 FUCA1 IL4R JAK3 LAT2 LCP2 LYN MPP1 PLTP RAP2B RGS10 RNASE1 STING1 TAGLN2 TNFRSF10A TPP1

Column: EC-26-0395_supplementary_table_3.xlsx-EVenn_小儿vs成人肥胖-Adult_DEG_Adult_WGCNA
Genes (36): ABCB11 ADRA2A ANK2 ANXA1 ANXA5 B4GALT6 BAG3 CLIP3 CRYAB CYP2C19 DGAT2 DMTN DRD1 GPBAR1 GPX3 GRIN2B GRIP1 HMBS KCNE3 KCNIP3 LHCGR MECR MYH2 PDK4 PEMT PLA2G4A PLA2G5 PLSCR4 PRKCQ SAA1 SCN8A SIRT1 SLC22A5 SLC27A2 SPINK5 TXNIP

Column: EC-26-0395_supplementary_table_3.xlsx-EVenn_小儿vs成人肥胖-Children_DEG_Adult_DEG_Children_WGCNA
Genes (123): ABHD5 ACACB ACADL ACSM5 ADIPOQ ADSS1 ALDH6A1 ALOX5 ALPK3 ALPL APOB ARHGAP9 ATP1B1 AZGP1 BCKDHB BDH1 BLNK BTK CASQ2 CCL5 CCR5 CD14 CD1C CD37 CD4 CD48 CD52 CD53 CD84 CDCP1 CDH11 CLEC12A COL4A4 CORO1A CTH CXCL16 CYB5A CYBB EYS F2R FCER1G FCGR2A FGR FLNC FMO3 FN1 FOXP2 FTL GMIP GNA15 GNAI1 GOLGA7B GPHN GPR137B HADH HCK HLA-DQA1 HLA-DRB1 IFI30 IL2RG IL7R INPP5D ITGAM KCNJ5 KCNQ1 LIPA LPAR2 LPAR5 LPIN1 MFAP5 MICB MYBPC3 MYCL MYD88 MYO7A NCAM1 NCEH1 NCF2 NCF4 NMNAT2 ORMDL3 P2RX7 PHGDH PIK3CD PIK3CG PKP2 PLA2G7 PLB1 PLCB2 PLCXD1 PLEK PREX1 PRKCB PTAFR PTPN3 PTPN6 PTPRC RASGRP4 REEP1 RGS1 S100A11 S100B SC5D SCIMP SLAMF6 SLC19A3 SLC7A7 SPI1 STAC3 STXBP2 SYK TIAM1 TLR1 TLR6 TLR7 TLR8 TMLHE TRPV4 TTLL7 VAMP8 VAV1 VEGFA WAS

Column: EC-26-0395_supplementary_table_3.xlsx-EVenn_小儿vs成人肥胖-Children_DEG_Adult_DEG_Adult_WGCNA
Genes (46): ABCC3 AKAP6 APBB1IP APOE ASAH1 CACNA2D1 CBS CES1 CLU CSN1S1 CYB561A3 FADS3 FAM161A GGCT GLB1 GNG2 GNS GPLD1 GPRASP1 HPD HSPA12A HSPB8 IRAK1 JPH2 LAIR1 LAMB3 LOX MCOLN3 MET MID1 MSTO1 NMT2 NQO1 OSGIN1 PLBD2 PLEKHG5 PLPP1 PTEN SLC24A3 TENM4 TGM1 TRDN TUBB2A UNC13C VLDLR WNT2B

Column: EC-26-0395_supplementary_table_3.xlsx-EVenn_小儿vs成人肥胖-Children_DEG_Adult_DEG_Children_WGCNA_Adult_WGCNA
Genes (19): ACER2 ADH1C CHKA COL12A1 COL5A2 DIO2 ETFA GLUL GPAT3 GPD1L GSDMB KCND2 LBP MOCS1 NIPSNAP3B NRP2 PRDX6 SCIN TXNRD1
